Paper: PMC11937463
Source: Rummagene, which extracts columns of genes from supplementary tables. Genes are given as human symbols even where the study used another organism, and not in the table's order.

Column: 262_2025_4012_MOESM1_ESM.xlsx-Sheet1-genes
Genes (7): LGALS1 LIMK1 HLA-C AKR1B1 NFKBIA GNS CYP27A1
